Gene lists read by software from the paper's tables and supplementary files (Rummagene). Names were converted to human gene symbols, whatever the organism studied; row order is not kept.

Genes (5): LMF1 LPL GPIHBP1 APOA5 APOC2
Column: main.nxml-Table_2-Gene_Symbol

Paper: PMC12409453
